Paper: PMC13582161
Gene lists read by software from the paper's tables and supplementary files (Rummagene). Names were converted to human gene symbols, whatever the organism studied; row order is not kept.

Column: 10142_2026_1970_MOESM5_ESM.xlsx-S5A_DM_SINE_overlap_DEgene-Unnamed_7
Genes (948): A2M, AACS, ABCA10, ABCA13, ABCA7, ABCG1, ABHD17C, ABTB2, ACADL, ACOXL, ACSM3, ACSS2, ACVR2B, ADAM19, ADAMDEC1, ADAMTS17, ADAMTS3, ADAMTSL1, ADAMTSL3, ADAP1, ADAR, ADCY2, ADGB, ADGRF1, ADGRG1, ADGRG3, ADGRL2, ADGRL3, ADGRV1, AFAP1L2, AFF2, AGAP1, AGBL2, AK8, AKAP13, AKAP6, ALDH1L2, ALDH7A1, ALG14, ALPK1, ALPK3, AMOTL1, ANK2, ANK3, ANKRD1, ANKRD11, ANKRD22, ANKRD33B, ANKRD6, ANTXR2, AOAH, AOX1, AP1S1, APBB2, APCDD1, APOO, ARHGAP15, ARHGAP25, ARHGAP32, ARHGAP42, ARHGEF17, ARHGEF26, ARHGEF28, ARHGEF37, ARHGEF38, ARHGEF5, ARID4B, ARID5B, ARL15, ARMC9, ARNT2, ARSG, ARSH, ASAP3, ATP13A4, ATP2B2, ATP2B4, ATP2C2, ATP8A2, ATP8B1, ATP8B4, ATXN1, AUTS2, AVEN, AXDND1, B3GNT3, B4GALNT3, BACH1, BARX2, BATF, BCAS1, BCL2, BCL2L1, BCL2L11, BCR, BEND5, BHLHE40, BICD1, BICDL1, BICDL2, BIRC3, BLK, BMP2K, BMP3, BMPR1A, BSPRY, BTD, BTG2, BTLA, C1RL, C2CD4B, C5AR1, C5AR2, CA6, CA8, CACHD1, CACNA1C, CADPS2, CALD1, CAMSAP3, CAPN3, CARMIL1, CASZ1, CCDC112, CCDC146, CCDC7, CCDC85C, CCDC92, CCL16, CCL25, CCL28, CCNJL, CCR2, CCRL2, CD109, CD177, CD244, CD300A, CD47, CD53, CD82, CD84, CDC42EP1, CDH1, CDH2, CELA2A, CELF2, CELF5, CERCAM, CERS6, CGN, CHIC2, CHRM2, CHST11, CHST15, CHSY1, CIITA, CLDN4, CLEC2B, CLEC4E, CLK4, CLMN, CLU, CMTM8, CNKSR3, CNOT12, CNTNAP2, COBL, COBLL1, COL12A1, COL25A1, COL4A2, COL9A1, COLEC10, CORO2B, CPNE5, CPQ, CPT1A, CPXM2, CRKL, CRTAC1, CRTAM, CRY1, CSN1S1, CSN2, CSN3, CSRNP3, CTDSPL, CTLA4, CTNNA2, CTNNA3, CTNND2, CUEDC1, CUX2, CXADR, CYP46A1, CYP4V2, CYS1, DAAM2, DAB2IP, DAP, DAPP1, DCC, DCLK1, DCSTAMP, DCX, DDAH1, DEUP1, DGAT2, DISC1, DLG2, DLGAP2, DNAH5, DNAJC12, DOCK6, DOK3, DOK6, DPYSL3, DRAM1, DSC2, DSEL, DSP, E2F2, EBF1, ECE1, ECH1, ECHDC1, ECI2, EDN2, EFCAB8, EFHD1, EFHD2, EFNA5, EGFLAM, EGFR, EHF, ELAVL3, ELF5, ELL, ELN, EML1, EML6, EMP2, ENAH, EPB41L1, EPB41L4A, EPB41L4B, EPG5, EPHA6, EPHB3, EPHX1, EPHX2, EPS8, EPS8L1, ERBB2, ERBB4, ERG, ESR1, ESRP1, ESRRB, ETNK2, ETS2, EYA4, FABP3, FAH, FAM107A, FAM110B, FAM167B, FAM184B, FAM234B, FAP, FARP1, FASN, FAT2, FAT4, FBLIM1, FBN3, FBXL5, FBXL7, FBXO15, FBXO16, FBXO38, FCAMR, FGFR2, FGGY, FGR, FHOD3, FKBP4, FMNL1, FNBP1L, FOLR3, FOXP2, FRAS1, FRK, FRMD6, FRRS1, FSTL1, FXYD6, FYB1, FZD1, GAB2, GABRB3, GABRP, GADD45GIP1, GALM, GALNT16, GALNTL5, GAPT, GAREM1, GARNL3, GCA, GCK, GFOD1, GGT1, GGT5, GLI3, GLIPR1, GMDS, GNG4, GOLPH3L, GPAM, GPD1, GPD1L, GPR141, GPR4, GPR84, GRAMD1C, GREB1L, GRHL1, GRHL2, GRIK4, GRIK5, GRIN2A, GRIP1, GRM5, GSAP, GSS, GTF2B, HCK, HCN2, HDAC4, HDDC3, HERC5, HES2, HHIPL2, HIBADH, HID1, HIP1R, HIVEP3, HLF, HOMER2, HPN, HPSE2, HSD17B14, HSPA12A, ICA1, IDH1, IFIH1, IFNGR1, IFT46, IGSF6, IKBKB, IL15RA, IL1RAP, IL1RAPL2, IL2RA, IL31RA, IQCK, IQSEC1, IRF4, ISM1, ITGA7, ITGB4, ITGB6, JAK2, JMJD1C, JUP, KALRN, KANK1, KANSL1L, KAZN, KBTBD11, KCNB1, KCND3, KCNJ15, KCNJ16, KCNK17, KCNK5, KCNMA1, KCNQ1, KCTD14, KDF1, KIAA0513, KIAA1217, KIAA2012, KIF13A, KIF26B, KIF5C, KIT, KLHDC7A, KLHL21, KLHL25, KLHL38, KMO, KMT2C, KNDC1, KRT19, KRT7, KSR1, KYNU, LAMA3, LAMC2, LARGE1, LDB3, LDLR, LGR4, LIMK2, LIN7A, LITAF, LLGL2, LMX1B, LONRF3, LOXL4, LPAR1, LPCAT2, LPIN1, LPIN2, LPL, LRGUK, LRIG1, LRMDA, LRRC1, LRRC28, LRRC38, LRRC4C, LRRC8A, LSAMP, LTBP1, LTF, LY75, LYN, LYPD1, LZTS1, MACC1, MACROD1, MAGI1, MAK, MAL, MAL2, MALL, MAML2, MAMLD1, MANSC4, MAOA, MAP3K13, MAP3K19, MAP3K8, MAP3K9, MAP4K4, MAP7, MAPK13, MASP1, MAST4, MATN2, MBLAC2, MBNL3, MCC, MCTP2, MDGA2, MED12L, MEGF9, MET, METAP1D, MFGE8, MGAM, MGAT3, MGMT, MID1, MLLT3, MLXIP, MMP24, MPC2, MPZL2, MS4A1, MS4A7, MSI2, MTHFSD, MTUS1, MUC16, MVK, MYBPC1, MYL5, MYO10, MYO1B, MYO1D, MYO5B, MYO6, MYOCD, MYZAP, NAPSA, NAV2, NCF1, NCKAP5, NCR1, NDRG4, NELL2, NEO1, NEXMIF, NF1, NFIA, NFIB, NFIX, NFKBID, NHSL1, NIN, NIPAL1, NIPAL2, NKAIN2, NLRC5, NLRP12, NMNAT2, NOD2, NOS1, NOS2, NOTCH1, NOTCH2, NPAS2, NPNT, NR3C2, NR5A2, NRCAM, NRG2, NRG3, NRTN, NSMCE2, NT5C3A, NTN1, NTRK2, NTRK3, NUAK2, NXN, OAS2, OCSTAMP, OLFM4, ONECUT2, OPCML, OSBPL10, OSBPL5, OSCP1, OXCT1, PABPC1L, PADI1, PADI4, PAH, PAK4, PALLD, PAPPA2, PAQR6, PARD3B, PARD6B, PARM1, PARP14, PARVB, PATJ, PBX1, PC, PCBP3, PCDH9, PDE4B, PDE6A, PDGFC, PDLIM1, PDLIM5, PDZD2, PDZRN3, PEBP4, PECAM1, PELI1, PFKFB3, PGR, PGS1, PHACTR1, PHACTR2, PHF21A, PHLDB2, PIEZO2, PIK3AP1, PIK3C2G, PIK3R5, PIK3R6, PLA2G2C, PLA2G3, PLA2G4A, PLA2G5, PLAAT3, PLAU, PLCE1, PLCG2, PLEKHA7, PLEKHB1, PLEKHG5, PLEKHH1, PLLP, PLXNA4, POSTN, POU2F2, PPARGC1A, PPFIBP1, PPFIBP2, PPM1H, PPP1R14D, PPP1R9A, PRC1, PRDM5, PREX1, PRKAA2, PRKAR2B, PRKD1, PRKG1, PRLR, PRODH, PROSER2, PRR16, PRR5L, PRRX1, PSTPIP1, PTGER3, PTK2B, PTPN13, PTPN14, PTPN21, PTPN3, PTPRD, PTPRG, PTPRJ, PTPRK, PTPRM, PTPRT, PTPRU, PXK, QPRT, RAB11FIP5, RAB18, RAB20, RAB31, RAB36, RADIL, RAI14, RAI2, RALGPS1, RAPGEF1, RAPGEF2, RAPGEF5, RAPGEFL1, RASA2, RASEF, RASGRF2, RBBP9, RBFOX2, RBMS3, RCAN1, RCAN2, RETREG1, RFTN2, RGMA, RGMB, RGS12, RGS17, RGSL1, RHOBTB1, RHOBTB3, RHOC, RHOD, RHOU, RHPN2, RIMBP2, RIMKLB, RIMS2, RIPK4, RIPOR3, RNASE10, RNF13, RNF149, RNF150, RNF152, RNF180, RNF43, RNPC3, ROBO2, ROR1, RP1, RPH3A, RYR1, RYR2, RYR3, S100A2, S100B, S1PR4, SACK1A, SACK1F, SAMD12, SAMSN1, SCARA3, SCCPDH, SCD5, SCML4, SCN2B, SCN3A, SDC2, SDK1, SDK2, SDR9C7, SDSL, SELL, SEMA3A, SEMA3E, SEMA4D, SEMA5A, SEMA6D, SENP2, SERF1A, SERPINB5, SF3B1, SGIP1, SH2D3A, SH2D3C, SH2D4A, SH3BGRL2, SH3BP4, SH3D19, SH3PXD2A, SH3RF3, SH3YL1, SHANK2, SHB, SHF, SHISA9, SHROOM2, SHROOM3, SLC12A2, SLC13A5, SLC1A1, SLC1A2, SLC22A14, SLC22A15, SLC22A5, SLC25A21, SLC2A3, SLC2A9, SLC30A2, SLC34A2, SLC38A4, SLC39A14, SLC41A1, SLC43A1, SLC43A3, SLC44A3, SLC5A1, SLC5A5, SLC60A1, SLC7A11, SLC7A2, SLC7A8, SLC8B1, SLC9A2, SLIT2, SNED1, SNTB1, SNX18, SOD1, SORBS1, SORBS2, SORL1, SOX13, SP110, SP140L, SPAG16, SPATA6L, SPATC1L, SPATS2L, SPDYC, SPINT2, SPNS2, SPTLC3, SSBP3, SSH2, ST3GAL3, ST6GALNAC3, ST6GALNAC5, ST7L, STAC, STAP2, STARD10, STAT3, STBD1, STC1, STK33, STON2, STOX2, STX11, STXBP5L, STXBP6, SUGCT, SULF2, SULT2B1, SUSD6, SV2C, SWT1, SYBU, SYNE1, SYNE2, SYNE4, SYNGR1, SYNJ2, SYT17, TACC2, TACR1, TACSTD2, TAPT1, TARM1, TBC1D14, TBC1D23, TBC1D8, TBX15, TBXAS1, TC2N, TCAF1, TCAF2, TCF4, TCF7L1, TCIM, TCIRG1, TCTN2, TDRD10, TDRD7, TDRKH, TEAD1, TEAD3, TEAD4, TEC, TECTB, TENM1, TENM3, TENM4, TEX14, TG, TGFB2, TGFB3, TGFBR3, THRB, TIAM2, TJP1, TJP2, TLN2, TM4SF18, TMC5, TMCC3, TMEM119, TMEM120B, TMEM132D, TMEM150C, TMEM154, TMEM156, TMEM266, TMEM44, TMEM72, TMOD1, TMPRSS2, TMPRSS4, TMTC2, TNFAIP6, TNFRSF1B, TNFRSF21, TNFRSF8, TNFRSF9, TNS1, TNS4, TNXB, TP53BP2, TPD52L1, TPM1, TPST1, TRABD2B, TRANK1, TREM1, TRIB1, TRIM29, TRIM44, TRIM47, TRPV6, TSPAN15, TTC28, TTC33, TTC7B, TTC9, TTYH2, TXNDC2, TYK2, UBA7, UBE2L6, UBE2W, UBXN11, ULK4, UNC13A, UNC13B, UPB1, USF1, USH2A, USP13, USP15, USP32, USP43, VAV1, VCPIP1, VIPR2, VMP1, VOPP1, VPS13B, VSNL1, VWA3B, WDR64, WIPF1, WIPI1, WLS, WNK2, WNT7B, WSCD1, WTAP, WWC1, WWTR1, XDH, XIRP2, XK, XPO6, XRCC2, YAP1, YES1, YIPF4, ZBTB7C, ZC3H7B, ZDHHC18, ZEB2, ZFC3H1, ZFP57, ZNF112, ZNF292, ZNF704, ZSWIM3

Column: 10142_2026_1970_MOESM5_ESM.xlsx-S5B_DM_LINE_overlap_DEgene-Unnamed_7
Genes (313): ABCA10, ABCA13, ABCA3, ABCA6, ABCC11, ABCG1, ABCG2, ABI3BP, ACACA, ADAMTS17, ADAMTSL1, ADAMTSL3, ADARB1, ADCY2, ADGB, ADGRE3, AFAP1, AFF2, AHCYL2, ALCAM, ANKRD11, ANKS6, ANO1, AOX1, APOO, ARHGAP15, ARHGEF26, ARHGEF28, ARL11, ARMC9, ARNT2, ARSG, ATP10A, ATP13A4, ATP2B4, ATP2C2, ATP8A2, ATP8B4, ATXN1, BACH1, BAIAP2L1, BCAS1, BCR, BEND5, BEST3, BMPR1A, C2CD2, CA8, CACNA1C, CARMIL1, CASZ1, CBFA2T3, CCDC146, CCDC149, CCL28, CCNT2, CCR9, CDCP1, CDH1, CDK17, CDKL5, CELF2, CHIC2, CLMN, CNTNAP2, COBLL1, COL25A1, CORO2B, CPT1A, CRY1, CSN3, CTLA4, CTNNA2, CTNNA3, CTNND2, DACH1, DCC, DDIT4L, DENND5A, DEUP1, DGKG, DHX34, DLG2, DLG3, DLG5, DLGAP2, DOK6, EBI3, ECHDC2, EGFLAM, EHD1, EHD3, EHF, EHHADH, EIF4EBP2, ENAH, EPB41L1, EPHA6, EPS8, EPS8L1, ERC2, ERG, ESR1, F2RL1, FAM107A, FAM107B, FASN, FERMT2, FGGY, FHOD3, FNBP1L, FOLR1, GABRB3, GIPC1, GIPC2, GLI3, GLT8D2, GPAM, GPAT3, GRB10, GRB7, GRIK4, GRM5, HDAC4, HELZ, HSD11B1, IKBKB, IL10RA, IL18R1, IL1RAPL2, IL31RA, IPMK, IQCK, IQSEC1, IRS1, KAZN, KCNK5, KCNMA1, KCTD14, KIAA1217, KLHL22, KLHL25, KLHL8, KLRB1, KMO, KMT2C, KYNU, LIN7A, LITAF, LPIN2, LPL, LRMDA, LRRC28, LRRC4C, LTBP1, LURAP1L, LYN, MACROD1, MALL, MAML2, MAP3K13, MAPK4, MCC, MED12L, MEIKIN, MGMT, MRPL34, MTURN, MYO10, MYO1D, MYO5B, MYO6, MYOM1, NAALADL2, NCKAP5, NCR1, NEXMIF, NF1, NFIB, NLRC5, NLRP2, NPAS2, NPTXR, NRCAM, NRG3, NYX, OCLN, OLFM4, OSBPL10, PADI4, PAH, PAPPA2, PARP8, PATJ, PCBP3, PCDH17, PCDH9, PDZD2, PDZRN3, PECAM1, PFKFB3, PGR, PGS1, PHACTR1, PHF21A, PID1, PIEZO2, PIK3R5, PKP1, PLA2G4A, PLAAT3, PLCE1, PPL, PPM1H, PPP2R2B, PRDM5, PRKAA2, PRKG1, PRLR, PRRC1, PRRX1, PSTPIP2, PTGER3, PTK2B, PTPRD, PTPRJ, PTPRK, PXK, RASGRF2, RASSF2, RCAN2, RETREG1, RGS12, RHBDD2, RHOV, RIMS2, RNASE10, RPH3A, RUNDC3B, RYR2, RYR3, SCD5, SCHIP1, SDHAF4, SDK1, SEMA3A, SF3B1, SH3BP2, SH3PXD2A, SH3RF1, SH3YL1, SHANK2, SHB, SLC43A1, SLCO4C1, SMAD1, SNED1, SNTB1, SORBS2, SPATA16, SPATA3, SPATC1, SPINT2, SRPX, ST3GAL3, ST3GAL6, STXBP5L, STXBP6, SULF2, SUSD4, SYCE2, SYNE1, SYNJ2, SYT16, TACC2, TACR1, TBC1D8, TBX15, TCP11, TCTN2, TEC, TENM4, TGFBR3, THRB, TJP3, TMC5, TMEM120B, TMEM132D, TMEM140, TMEM178B, TMEM233, TMEM35B, TMTC1, TMTC2, TNFRSF1B, TREM1, TTC28, TUSC3, USH2A, USP54, VAT1L, VAV1, VIPR2, VOPP1, VPS13B, WDFY3, WDFY4, WWC1, XDH, XPO6, ZBP1, ZFYVE28, ZNF112

Column: 10142_2026_1970_MOESM5_ESM.xlsx-S5C_DM_ERV_overlap_DEgene-Unnamed_7
Genes (565): AASS, ABCA13, ABLIM2, ABO, ACACA, ACOXL, ACSM3, ACSS2, ACVR1B, ACVR2B, ADAMDEC1, ADAMTSL1, ADAP1, ADAR, ADCY2, ADGB, ADGRA3, ADGRE3, ADGRF1, ADGRV1, AFAP1, AFAP1L2, AFF2, AGAP1, AKAP13, ALCAM, ALPK1, ANK2, ANKRD33B, ANO1, AQP7, ARHGAP42, ARHGAP8, ARHGAP9, ARHGEF26, ARHGEF28, ARHGEF38, ARID5B, ARL15, ARMC9, ARNT2, ASAP3, ATP2B2, ATP2B4, ATP2C2, ATP8A2, ATP8B1, ATP8B4, ATXN1, AUTS2, B4GALNT3, BACH1, BASP1, BCKDHB, BCL2, BCL2L1, BCL7A, BCR, BDH2, BEND5, BHLHE40, BICD1, BICDL2, BMPR1A, BOLA3, BTLA, C2CD2, CA8, CACHD1, CADPS2, CAMK2A, CASP7, CCDC112, CCDC68, CCDC85C, CCDC88B, CCL25, CCL28, CCRL2, CD19, CD300A, CD53, CD84, CDC42EP1, CDCP1, CDH1, CDH2, CDK17, CDKL5, CELF2, CEP57L1, CGNL1, CHIC2, CIITA, CKS2, CLMN, CMTM4, CMTM8, CNTN2, CNTNAP2, COBL, COL14A1, COL25A1, COL4A1, COLEC12, COQ2, CP, CPNE5, CPNE8, CPT1A, CRKL, CRY1, CSN1S1, CTDSPL, CTNNA3, CTNND2, CUEDC1, CUX2, CYB5A, CYP2B6, DACH1, DAP, DCC, DCLK1, DCP2, DHX34, DLG2, DMRT2, DNAH5, DOCK6, DOK6, DPF3, DSG2, DSP, DSTN, DUSP14, ECE1, ECH1, ECHDC1, EDN2, EFHD1, EFHD2, EFNA5, EGFLAM, EHD1, EHF, ELANE, ELF5, ELL, EMB, EML1, EML6, EPB41L1, EPB41L4A, EPHB3, EPHX2, EPS8, EPS8L1, EPS8L2, ERBB2, ERBB4, ERC2, ERG, ESR1, ESRRB, ESRRG, ETS2, EVPL, EXOC3L4, EYA4, FA2H, FAM107A, FAM124B, FAM174B, FAM234B, FAP, FARP1, FBLIM1, FCHO2, FGFR1, FGR, FHOD3, FIP1L1, FLCN, FNBP4, FNIP1, FRAS1, FREM3, FRK, FRMD6, FRMPD4, FRRS1, FXYD6, FYB1, GALR1, GFOD1, GIPC2, GLI3, GLYAT, GMDS, GOLPH3L, GPAM, GPC4, GPRC5B, GPRC5C, GRB10, GRB2, GRB7, GRHL1, GRIK4, GRIK5, GRIN1, GRIN2A, GRM5, GSS, GTF2B, HDAC4, HIBADH, HINT3, HIP1R, HPSE2, HSH2D, HSPA12A, ICA1, IDH1, IL15RA, IL1R2, IL1RAPL2, IL20RA, IL22RA2, IL2RA, IL31RA, IQCK, IQSEC1, ITGB6, ITM2C, JAK3, JCAD, JUP, KALRN, KAZN, KCNB1, KCND3, KCNJ16, KCNK5, KCNMA1, KCNN2, KCP, KIAA1217, KIAA2012, KIF13A, KLF9, KLHL22, KNDC1, KRT7, KSR1, KYNU, LAMA3, LAMA4, LAMB1, LAMB3, LDLR, LITAF, LLGL2, LMO7, LMOD1, LMOD3, LPIN1, LPIN2, LPO, LRIG1, LRRC2, LRRC4C, LRRC75A, LRRC8A, LTBP1, LURAP1L, MACROD1, MAGI1, MAML2, MAP7, MAST4, MATN2, MBLAC2, MBNL3, MBP, MCC, MEGF9, MET, MGMT, MID1, MLLT3, MLPH, MMAB, MMP15, MMP24, MSI2, MT2A, MUC16, MVB12B, MVK, MYBPC1, MYO10, MYO1D, MYOM1, MYRFL, MYZAP, NAV2, NCKAP5, NCS1, NDUFA5, NEBL, NEO1, NFAM1, NFIA, NFIB, NHP2, NHSL1, NID1, NKAIN2, NLRP12, NLRP2, NLRP3, NOTCH3, NR3C2, NRTN, NSMCE2, NSUN7, NTRK3, NXN, OCLN, OPCML, OSBPL10, P2RY14, PADI1, PAK4, PARD3B, PATJ, PC, PCDH17, PCDH9, PDE4B, PDGFC, PDHA1, PDLIM5, PDZD2, PDZRN3, PFKFB2, PFKFB3, PGR, PHACTR1, PHACTR2, PHLDB2, PI15, PIAS1, PID1, PIGR, PIK3AP1, PIK3R1, PIK3R6, PKP1, PLA2G2C, PLA2G5, PLCE1, PLCG2, PLEKHB1, PLEKHD1, PLEKHH1, PLXNA4, PMVK, POPDC2, PPARGC1A, PPFIBP2, PPM1H, PPM1K, PPP1R9A, PRKAR2B, PRKD1, PRKG1, PRLR, PROM1, PRRC1, PRRG4, PTGFR, PTHLH, PTK2B, PTPN3, PTPRD, PTPRE, PTPRG, PTPRJ, PTPRK, PTPRM, PTPRT, RAB17, RAB31, RADIL, RAI14, RALGPS1, RAPGEF1, RAPGEF2, RAPGEF6, RASGRF2, RASSF8, RBBP9, RELB, RELN, RETREG1, RGMB, RGS17, RHBDD2, RHOBTB1, RHPN2, RIMS2, RNF13, RNF150, RNF24, RNF43, RNLS, ROBO2, ROR1, RPH3A, RUNDC3B, RXRA, RYR1, S100B, SAMD12, SCD5, SCHIP1, SCML4, SCN1B, SDC2, SDK2, SEMA3A, SEMA3E, SEMA4D, SENP2, SENP7, SERTAD4, SF3B1, SFRP1, SGIP1, SH2B2, SH3BGRL2, SH3BP4, SH3PXD2A, SH3RF2, SH3RF3, SHANK2, SHC4, SHE, SHISA9, SHROOM2, SHROOM3, SLC1A1, SLC1A2, SLC22A15, SLC25A21, SLC2A3, SLC2A9, SLC30A2, SLC39A12, SLC39A14, SLC5A5, SLC60A1, SLC8B1, SLC9A2, SNTB1, SNX33, SOD1, SORBS1, SOX10, SP110, SPAG16, SPATA3, SPATS2L, SPDYC, SPINT1, SPINT2, SPNS2, SPTLC3, SRPX, SSBP3, SSH2, ST6GALNAC3, ST7L, ST8SIA4, STON2, STPG4, STXBP5L, STXBP6, SULF2, SYNE1, SYNE4, SYNGR1, TACC2, TACR1, TACSTD2, TAL1, TAPT1, TARM1, TBC1D14, TBC1D8, TBX15, TBXAS1, TC2N, TCAF2, TCF7L1, TDRP, TEAD4, TENM1, TENM3, TENM4, TESMIN, TET3, TFEC, TGFBR3, TGM2, THRB, TJP1, TJP3, TLN2, TLR4, TMCC3, TMEM120B, TMEM132D, TMEM178B, TMEM44, TMOD1, TMTC1, TMTC2, TNFRSF1B, TNFRSF21, TNFRSF8, TP53BP2, TPCN2, TPM1, TRABD2B, TRAF1, TRAF3, TRIM2, TRIM44, TRIM46, TRPV6, TTC7B, UBAP1, ULK4, UNC80, UPP1, USH2A, USP44, VASH1, VMP1, WIPF1, WNT7B, WWC1, WWC3, WWTR1, XIRP2, YAP1, YIPF4, ZBTB7C, ZFYVE28, ZNF185, ZNF532

Column: 10142_2026_1970_MOESM5_ESM.xlsx-S5D_summary-Table_S5D_Summary_of_diiffeentially_methylated_genes_overlapping_differentialy_methylated_retrotranposons
Genes (1212): A2M, AACS, AASS, ABCA10, ABCA13, ABCA3, ABCA6, ABCA7, ABCC11, ABCG1, ABCG2, ABHD17C, ABI3BP, ABLIM2, ABO, ABTB2, ACACA, ACADL, ACOXL, ACSM3, ACSS2, ACVR1B, ACVR2B, ADAM19, ADAMDEC1, ADAMTS17, ADAMTS3, ADAMTSL1, ADAMTSL3, ADAP1, ADAR, ADARB1, ADCY2, ADGB, ADGRA3, ADGRE3, ADGRF1, ADGRG1, ADGRG3, ADGRL2, ADGRL3, ADGRV1, AFAP1, AFAP1L2, AFF2, AGAP1, AGBL2, AHCYL2, AK8, AKAP13, AKAP6, ALCAM, ALDH1L2, ALDH7A1, ALG14, ALPK1, ALPK3, AMOTL1, ANK2, ANK3, ANKRD1, ANKRD11, ANKRD22, ANKRD33B, ANKRD6, ANKS6, ANO1, ANTXR2, AOAH, AOX1, AP1S1, APBB2, APCDD1, APOO, AQP7, ARHGAP15, ARHGAP25, ARHGAP32, ARHGAP42, ARHGAP8, ARHGAP9, ARHGEF17, ARHGEF26, ARHGEF28, ARHGEF37, ARHGEF38, ARHGEF5, ARID4B, ARID5B, ARL11, ARL15, ARMC9, ARNT2, ARSG, ARSH, ASAP3, ATP10A, ATP13A4, ATP2B2, ATP2B4, ATP2C2, ATP8A2, ATP8B1, ATP8B4, ATXN1, AUTS2, AVEN, AXDND1, B3GNT3, B4GALNT3, BACH1, BAIAP2L1, BARX2, BASP1, BATF, BCAS1, BCKDHB, BCL2, BCL2L1, BCL2L11, BCL7A, BCR, BDH2, BEND5, BEST3, BHLHE40, BICD1, BICDL1, BICDL2, BIRC3, BLK, BMP2K, BMP3, BMPR1A, BOLA3, BSPRY, BTD, BTG2, BTLA, C1RL, C2CD2, C2CD4B, C5AR1, C5AR2, CA6, CA8, CACHD1, CACNA1C, CADPS2, CALD1, CAMK2A, CAMSAP3, CAPN3, CARMIL1, CASP7, CASZ1, CBFA2T3, CCDC112, CCDC146, CCDC149, CCDC68, CCDC7, CCDC85C, CCDC88B, CCDC92, CCL16, CCL25, CCL28, CCNJL, CCNT2, CCR2, CCR9, CCRL2, CD109, CD177, CD19, CD244, CD300A, CD47, CD53, CD82, CD84, CDC42EP1, CDCP1, CDH1, CDH2, CDK17, CDKL5, CELA2A, CELF2, CELF5, CEP57L1, CERCAM, CERS6, CGN, CGNL1, CHIC2, CHRM2, CHST11, CHST15, CHSY1, CIITA, CKS2, CLDN4, CLEC2B, CLEC4E, CLK4, CLMN, CLU, CMTM4, CMTM8, CNKSR3, CNOT12, CNTN2, CNTNAP2, COBL, COBLL1, COL12A1, COL14A1, COL25A1, COL4A1, COL4A2, COL9A1, COLEC10, COLEC12, COQ2, CORO2B, CP, CPNE5, CPNE8, CPQ, CPT1A, CPXM2, CRKL, CRTAC1, CRTAM, CRY1, CSN1S1, CSN2, CSN3, CSRNP3, CTDSPL, CTLA4, CTNNA2, CTNNA3, CTNND2, CUEDC1, CUX2, CXADR, CYB5A, CYP2B6, CYP46A1, CYP4V2, CYS1, DAAM2, DAB2IP, DACH1, DAP, DAPP1, DCC, DCLK1, DCP2, DCSTAMP, DCX, DDAH1, DDIT4L, DENND5A, DEUP1, DGAT2, DGKG, DHX34, DISC1, DLG2, DLG3, DLG5, DLGAP2, DMRT2, DNAH5, DNAJC12, DOCK6, DOK3, DOK6, DPF3, DPYSL3, DRAM1, DSC2, DSEL, DSG2, DSP, DSTN, DUSP14, E2F2, EBF1, EBI3, ECE1, ECH1, ECHDC1, ECHDC2, ECI2, EDN2, EFCAB8, EFHD1, EFHD2, EFNA5, EGFLAM, EGFR, EHD1, EHD3, EHF, EHHADH, EIF4EBP2, ELANE, ELAVL3, ELF5, ELL, ELN, EMB, EML1, EML6, EMP2, ENAH, EPB41L1, EPB41L4A, EPB41L4B, EPG5, EPHA6, EPHB3, EPHX1, EPHX2, EPS8, EPS8L1, EPS8L2, ERBB2, ERBB4, ERC2, ERG, ESR1, ESRP1, ESRRB, ESRRG, ETNK2, ETS2, EVPL, EXOC3L4, EYA4, F2RL1, FA2H, FABP3, FAH, FAM107A, FAM107B, FAM110B, FAM124B, FAM167B, FAM174B, FAM184B, FAM234B, FAP, FARP1, FASN, FAT2, FAT4, FBLIM1, FBN3, FBXL5, FBXL7, FBXO15, FBXO16, FBXO38, FCAMR, FCHO2, FERMT2, FGFR1, FGFR2, FGGY, FGR, FHOD3, FIP1L1, FKBP4, FLCN, FMNL1, FNBP1L, FNBP4, FNIP1, FOLR1, FOLR3, FOXP2, FRAS1, FREM3, FRK, FRMD6, FRMPD4, FRRS1, FSTL1, FXYD6, FYB1, FZD1, GAB2, GABRB3, GABRP, GADD45GIP1, GALM, GALNT16, GALNTL5, GALR1, GAPT, GAREM1, GARNL3, GCA, GCK, GFOD1, GGT1, GGT5, GIPC1, GIPC2, GLI3, GLIPR1, GLT8D2, GLYAT, GMDS, GNG4, GOLPH3L, GPAM, GPAT3, GPC4, GPD1, GPD1L, GPR141, GPR4, GPR84, GPRC5B, GPRC5C, GRAMD1C, GRB10, GRB2, GRB7, GREB1L, GRHL1, GRHL2, GRIK4, GRIK5, GRIN1, GRIN2A, GRIP1, GRM5, GSAP, GSS, GTF2B, HCK, HCN2, HDAC4, HDDC3, HELZ, HERC5, HES2, HHIPL2, HIBADH, HID1, HINT3, HIP1R, HIVEP3, HLF, HOMER2, HPN, HPSE2, HSD11B1, HSD17B14, HSH2D, HSPA12A, ICA1, IDH1, IFIH1, IFNGR1, IFT46, IGSF6, IKBKB, IL10RA, IL15RA, IL18R1, IL1R2, IL1RAP, IL1RAPL2, IL20RA, IL22RA2, IL2RA, IL31RA, IPMK, IQCK, IQSEC1, IRF4, IRS1, ISM1, ITGA7, ITGB4, ITGB6, ITM2C, JAK2, JAK3, JCAD, JMJD1C, JUP, KALRN, KANK1, KANSL1L, KAZN, KBTBD11, KCNB1, KCND3, KCNJ15, KCNJ16, KCNK17, KCNK5, KCNMA1, KCNN2, KCNQ1, KCP, KCTD14, KDF1, KIAA0513, KIAA1217, KIAA2012, KIF13A, KIF26B, KIF5C, KIT, KLF9, KLHDC7A, KLHL21, KLHL22, KLHL25, KLHL38, KLHL8, KLRB1, KMO, KMT2C, KNDC1, KRT19, KRT7, KSR1, KYNU, LAMA3, LAMA4, LAMB1, LAMB3, LAMC2, LARGE1, LDB3, LDLR, LGR4, LIMK2, LIN7A, LITAF, LLGL2, LMO7, LMOD1, LMOD3, LMX1B, LONRF3, LOXL4, LPAR1, LPCAT2, LPIN1, LPIN2, LPL, LPO, LRGUK, LRIG1, LRMDA, LRRC1, LRRC2, LRRC28, LRRC38, LRRC4C, LRRC75A, LRRC8A, LSAMP, LTBP1, LTF, LURAP1L, LY75, LYN, LYPD1, LZTS1, MACC1, MACROD1, MAGI1, MAK, MAL, MAL2, MALL, MAML2, MAMLD1, MANSC4, MAOA, MAP3K13, MAP3K19, MAP3K8, MAP3K9, MAP4K4, MAP7, MAPK13, MAPK4, MASP1, MAST4, MATN2, MBLAC2, MBNL3, MBP, MCC, MCTP2, MDGA2, MED12L, MEGF9, MEIKIN, MET, METAP1D, MFGE8, MGAM, MGAT3, MGMT, MID1, MLLT3, MLPH, MLXIP, MMAB, MMP15, MMP24, MPC2, MPZL2, MRPL34, MS4A1, MS4A7, MSI2, MT2A, MTHFSD, MTURN, MTUS1, MUC16, MVB12B, MVK, MYBPC1, MYL5, MYO10, MYO1B, MYO1D, MYO5B, MYO6, MYOCD, MYOM1, MYRFL, MYZAP, NAALADL2, NAPSA, NAV2, NCF1, NCKAP5, NCR1, NCS1, NDRG4, NDUFA5, NEBL, NELL2, NEO1, NEXMIF, NF1, NFAM1, NFIA, NFIB, NFIX, NFKBID, NHP2, NHSL1, NID1, NIN, NIPAL1, NIPAL2, NKAIN2, NLRC5, NLRP12, NLRP2, NLRP3, NMNAT2, NOD2, NOS1, NOS2, NOTCH1, NOTCH2, NOTCH3, NPAS2, NPNT, NPTXR, NR3C2, NR5A2, NRCAM, NRG2, NRG3, NRTN, NSMCE2, NSUN7, NT5C3A, NTN1, NTRK2, NTRK3, NUAK2, NXN, NYX, OAS2, OCLN, OCSTAMP, OLFM4, ONECUT2, OPCML, OSBPL10, OSBPL5, OSCP1, OXCT1, P2RY14, PABPC1L, PADI1, PADI4, PAH, PAK4, PALLD, PAPPA2, PAQR6, PARD3B, PARD6B, PARM1, PARP14, PARP8, PARVB, PATJ, PBX1, PC, PCBP3, PCDH17, PCDH9, PDE4B, PDE6A, PDGFC, PDHA1, PDLIM1, PDLIM5, PDZD2, PDZRN3, PEBP4, PECAM1, PELI1, PFKFB2, PFKFB3, PGR, PGS1, PHACTR1, PHACTR2, PHF21A, PHLDB2, PI15, PIAS1, PID1, PIEZO2, PIGR, PIK3AP1, PIK3C2G, PIK3R1, PIK3R5, PIK3R6, PKP1, PLA2G2C, PLA2G3, PLA2G4A, PLA2G5, PLAAT3, PLAU, PLCE1, PLCG2, PLEKHA7, PLEKHB1, PLEKHD1, PLEKHG5, PLEKHH1, PLLP, PLXNA4, PMVK, POPDC2, POSTN, POU2F2, PPARGC1A, PPFIBP1, PPFIBP2, PPL, PPM1H, PPM1K, PPP1R14D, PPP1R9A, PPP2R2B, PRC1, PRDM5, PREX1, PRKAA2, PRKAR2B, PRKD1, PRKG1, PRLR, PRODH, PROM1, PROSER2, PRR16, PRR5L, PRRC1, PRRG4, PRRX1, PSTPIP1, PSTPIP2, PTGER3, PTGFR, PTHLH, PTK2B, PTPN13, PTPN14, PTPN21, PTPN3, PTPRD, PTPRE, PTPRG, PTPRJ, PTPRK, PTPRM, PTPRT, PTPRU, PXK, QPRT, RAB11FIP5, RAB17, RAB18, RAB20, RAB31, RAB36, RADIL, RAI14, RAI2, RALGPS1, RAPGEF1, RAPGEF2, RAPGEF5, RAPGEF6, RAPGEFL1, RASA2, RASEF, RASGRF2, RASSF2, RASSF8, RBBP9, RBFOX2, RBMS3, RCAN1, RCAN2, RELB, RELN, RETREG1, RFTN2, RGMA, RGMB, RGS12, RGS17, RGSL1, RHBDD2, RHOBTB1, RHOBTB3, RHOC, RHOD, RHOU, RHOV, RHPN2, RIMBP2, RIMKLB, RIMS2, RIPK4, RIPOR3, RNASE10, RNF13, RNF149, RNF150, RNF152, RNF180, RNF24, RNF43, RNLS, RNPC3, ROBO2, ROR1, RP1, RPH3A, RUNDC3B, RXRA, RYR1, RYR2, RYR3, S100A2, S100B, S1PR4, SACK1A, SACK1F, SAMD12, SAMSN1, SCARA3, SCCPDH, SCD5, SCHIP1, SCML4, SCN1B, SCN2B, SCN3A, SDC2, SDHAF4, SDK1, SDK2, SDR9C7, SDSL, SELL, SEMA3A, SEMA3E, SEMA4D, SEMA5A, SEMA6D, SENP2, SENP7, SERF1A, SERPINB5, SERTAD4, SF3B1, SFRP1, SGIP1, SH2B2, SH2D3A, SH2D3C, SH2D4A, SH3BGRL2, SH3BP2, SH3BP4, SH3D19, SH3PXD2A, SH3RF1, SH3RF2, SH3RF3, SH3YL1, SHANK2, SHB, SHC4, SHE, SHF, SHISA9, SHROOM2, SHROOM3, SLC12A2, SLC13A5, SLC1A1, SLC1A2, SLC22A14, SLC22A15, SLC22A5, SLC25A21, SLC2A3, SLC2A9, SLC30A2, SLC34A2, SLC38A4, SLC39A12, SLC39A14, SLC41A1, SLC43A1, SLC43A3, SLC44A3, SLC5A1, SLC5A5, SLC60A1, SLC7A11, SLC7A2, SLC7A8, SLC8B1, SLC9A2, SLCO4C1, SLIT2, SMAD1, SNED1, SNTB1, SNX18, SNX33, SOD1, SORBS1, SORBS2, SORL1, SOX10, SOX13, SP110, SP140L, SPAG16, SPATA16, SPATA3, SPATA6L, SPATC1, SPATC1L, SPATS2L, SPDYC, SPINT1, SPINT2, SPNS2, SPTLC3, SRPX, SSBP3, SSH2, ST3GAL3, ST3GAL6, ST6GALNAC3, ST6GALNAC5, ST7L, ST8SIA4, STAC, STAP2, STARD10, STAT3, STBD1, STC1, STK33, STON2, STOX2, STPG4, STX11, STXBP5L, STXBP6, SUGCT, SULF2, SULT2B1, SUSD4, SUSD6, SV2C, SWT1, SYBU, SYCE2, SYNE1, SYNE2, SYNE4, SYNGR1, SYNJ2, SYT16, SYT17, TACC2, TACR1, TACSTD2, TAL1, TAPT1, TARM1, TBC1D14, TBC1D23, TBC1D8, TBX15, TBXAS1, TC2N, TCAF1, TCAF2, TCF4, TCF7L1, TCIM, TCIRG1, TCP11, TCTN2, TDRD10, TDRD7, TDRKH, TDRP, TEAD1, TEAD3, TEAD4, TEC, TECTB, TENM1, TENM3, TENM4, TESMIN, TET3, TEX14, TFEC, TG, TGFB2, TGFB3, TGFBR3, TGM2, THRB, TIAM2, TJP1, TJP2, TJP3, TLN2, TLR4, TM4SF18, TMC5, TMCC3, TMEM119, TMEM120B, TMEM132D, TMEM140, TMEM150C, TMEM154, TMEM156, TMEM178B, TMEM233, TMEM266, TMEM35B, TMEM44, TMEM72, TMOD1, TMPRSS2, TMPRSS4, TMTC1, TMTC2, TNFAIP6, TNFRSF1B, TNFRSF21, TNFRSF8, TNFRSF9, TNS1, TNS4, TNXB, TP53BP2, TPCN2, TPD52L1, TPM1, TPST1, TRABD2B, TRAF1, TRAF3, TRANK1, TREM1, TRIB1, TRIM2, TRIM29, TRIM44, TRIM46, TRIM47, TRPV6, TSPAN15, TTC28, TTC33, TTC7B, TTC9, TTYH2, TUSC3, TXNDC2, TYK2, UBA7, UBAP1, UBE2L6, UBE2W, UBXN11, ULK4, UNC13A, UNC13B, UNC80, UPB1, UPP1, USF1, USH2A, USP13, USP15, USP32, USP43, USP44, USP54, VASH1, VAT1L, VAV1, VCPIP1, VIPR2, VMP1, VOPP1, VPS13B, VSNL1, VWA3B, WDFY3, WDFY4, WDR64, WIPF1, WIPI1, WLS, WNK2, WNT7B, WSCD1, WTAP, WWC1, WWC3, WWTR1, XDH, XIRP2, XK, XPO6, XRCC2, YAP1, YES1, YIPF4, ZBP1, ZBTB7C, ZC3H7B, ZDHHC18, ZEB2, ZFC3H1, ZFP57, ZFYVE28, ZNF112, ZNF185, ZNF292, ZNF532, ZNF704, ZSWIM3
